Paper: PMC8995652 (part 1 of 3)
Gene lists read by software from the paper's tables and supplementary files (Rummagene). Names were converted to human gene symbols, whatever the organism studied; row order is not kept.

Column: Table_11.XLSX-Sheet1-miRNA
Caption: and gene set 1, and found a total of 10 overlapping pathways (Figure 4A, **Supplementary Table 11**)  Intersection of KEGG enrichment analysis results of hub genes and gene set 1  Click here for additional data file
Genes (149): HNF4A, EEF1A1, OR7D2, ADCY1, ADD3, NFIA, RAP1GAP2, SULT2A1, MLF2, FRMD8, ENAM, FLOT2, TLR10, STRIP1, TPP1, PHOX2B, SLC9A3, RDH8, RASD1, LRRC27, ANXA5, GABARAPL1, CIDEA, UTY, KRTAP4-7, ADGRA2, ANKRD52, NEGR1, BDNF, ADAMTS1, SLC4A8, NPHS1, NRBP1, PAPPA2, TACR1, ALPK2, WBP1, RRAS, PCDH11Y, KCNK2, CCL22, WAC, TBL1X, MYNN, ATL2, ZIC1, DMTF1, ARPP21, HNRNPUL1, PLPPR1, BCL2L2, LRRC7, FGF5, CHCT1, GPR85, RAB6B, GTPBP10, FAXDC2, SLC7A14, CLDN19, KANK1, KAT2A, RTN4, LUZP2, CHD2, ASB11, CDK4, ADGRL1, HSP90AB1, CTDSP2, PTK6, CMKLR2, SLC5A12, OLAH, SLC19A3, ADM2, CBX2, KRTAP4-6, TBX5, AFG2A, MYT1L, GPR82, ANKRA2, PDHA2, TREML4, KCNQ4, ZCCHC24, SHANK2, BRIP1, IPMK, ZFHX3, SLC6A15, SLC38A4, ZHX3, TNFRSF10D, NOCT, ALDOA, GPR55, GABRA4, NYAP2, ZNF449, GRAMD2B, AIPL1, IGF2BP1, ISX, CCL7, SASH1, MBD6, AGMO, EMP2, HUNK, MRO, MYO3B, UBR2, WDR17, TMEM123, CLDN16, GOLGA1, MYPN, EREG, EPPIN, LRAT, S1PR3, TMPRSS6, RIMS2, ZNF580, GRIN2A, HEPACAM, PAPOLB, LPIN1, SCN11A, S1PR5, SH3BGRL, SGO1, SORBS3, GDI1, USP34, STON1, LRRC32, ATP6V0A1, BMERB1, CCNB1IP1, ZNF394, ZNF337, GLDN, UNC13A, KCNA7, STAT4, F2RL3

Column: Table_5.XLSX-Sheet1-name; Table_4.XLSX-Sheet1-node1; Table_4.XLSX-Sheet1-node2
Caption: Calcium signaling pathway, and so on, according to the results of KEGG enrichment analysis (**Supplementary Table 5**)  The KEGG enrichment analysis results of gene set 1  Click here for additional data file
Genes (340): CNTNAP2, ADAMTS20, MMP13, CETN1, ADAMTS1, SCML2, PTGS1, ABCB4, GUCA1C, ATP6V0C, LRAT, NDUFV1, RXFP4, TMPRSS6, OPRM1, RIMS1, NPHS1, MYH1, B3GNT4, LCAT, NDUFS7, SLC22A12, UNC13A, ANKRD1, GINS1, MAPK8IP3, GOT1L1, IFNG, ALOX12, BAD, UCP1, SLC18A3, FBP2, PRDM9, CSPG5, UBE2I, ACTN4, STAT4, GNRHR, MYL1, GABRA4, ADAMTS3, IL3, AMELX, ALDH7A1, NOCT, TBL1X, RPL18A, FGA, RDH8, PNLIP, FCN2, KCNJ3, DEFB106B, SMC1B, SLC5A12, CCR4, TEX12, KCNQ2, SYCP1, USP11, TNP1, PRM2, GABARAP, NRG4, GRM1, DDC, NPFFR2, SULT2A1, ALDOA, DNAH8, NDUFA11, TCIRG1, DNAH17, STK31, MYH4, CNKSR2, ATP4B, HTR1A, GABRA5, IKZF3, COL2A1, CCL7, CAMK4, CYP19A1, CNOT12, SERPINB2, F13B, GABRA1, GCG, MT-CO2, LCE1E, ACTA2, LCE1B, RPS15A, NETO1, SPTAN1, CNGB3, EPHX1, TYR, MUC12, IL1A, PAPOLB, ATP6V1G3, GABRD, ADCY8, LHFPL5, GYPA, DEFB126, KRT77, SMC3, WNT9A, KCNJ4, GYPB, CIDEA, ATP6V0A1, ISL2, TGM5, ENAM, CSTF2, GPX6, GRIN2B, BCL2L2, PDLIM4, HSD3B1, MAS1, CDK4, TPPP, MYH2, MT-ND4, HSP90AB1, TRIM28, SERINC3, TIMP1, S1PR3, ANKRA2, CBX2, BDNF, APOBEC1, TCEAL1, KRT2, NSA2, DEFB129, EIF3L, RACK1, POU1F1, PCDH15, GJA8, CYP11B2, HJV, PASD1, SFRP5, TGFA, PTH, RND1, LRP2, OLR1, WNT7B, AOC2, FUT9, WNT8A, MYPN, PDYN, TMC2, STRA6, SLC45A2, LEP, SCN1A, DEFA6, HYI, MYO3A, RLN3, HTR2C, LCE2B, EEF1A1, ZIC3, RRAS, DEFB125, CRYGC, EFNA3, CRP, ATP6V0D2, USP34, NPFF, INSL4, POLE, RIMS2, IL12B, RPL29, ADCY1, FOXA1, MYH7, H4C16, ALOX12B, DENND2B, GAD2, BRIP1, TPH1, DEFB119, ABCF1, CALCA, DCT, PSG3, CER1, MAOB, ILK, RHOG, FKBP6, ASZ1, RAF1, LHX4, DPP10, HNMT, TAT, RPH3A, DLGAP2, SLC6A1, DEFA4, GRXCR1, KAT2A, FERMT1, NDUFB7, IDO2, SOD3, FSHB, AGXT2, TNP2, CHKB, GABRG2, RBP1, KCNJ6, RNF146, GABRA6, DCC, INSL6, CYP1A1, CHMP1A, PYGO2, PGK2, PDE6H, EPHA3, XAGE1A, MYH8, NKX2-1, AMT, CCL1, APOC3, TPM2, PDX1, WNT8B, NKX6-1, PCYT1B, GUCY2D, MAEL, TDRD6, BMAL1, SLC17A8, AGK, KCNC1, DEFB127, CCR8, KCNJ10, CERS2, ATP4A, XAGE2, PABPC1, CYP8B1, KIRREL3, EPHB1, ACTN1, KCNA1, ACVR1B, CNTF, DCTN1, SLC9A3, GFAP, MYH6, CCL22, CYP2C19, IL2, MC4R, RPL4, CRYAB, LIPF, GRIN2A, HAO2, CHMP2B, PNLIPRP1, EPHA6, DEFB118, LACRT, DEFB105B, GALNTL5, SLC17A6, FABP7, DVL2, NR2F1, SLC5A7, DDX4, ADD2, UNC5D, SLC6A4, DNAJC6, RAC1, CCR3, GRM5, PPL, SHANK2, TFAP2A, PIWIL1, AQP4, GLP1R, AKR1D1, H2BC11, NRG3, PON1, MAOA, RPL28, GAPDHS, AP1M1, CRYAA, FGF23, TDRD1, GABARAPL1, FBXL3, PAH, TPH2, COMT, RAD21L1, GDI1, AGXT, SDS, MOGAT2, CACNG2, CNGB1, CDK5RAP3, APOBEC3C, PSG1, MIP, DDRGK1

Column: Table_10.XLS-hsa-let-7b-ANKRD52
Caption: etc., Ras signaling pathway, cAMP signaling pathway, Ovarian steroidogenesis, and so on (Figure 3F, **Supplementary Table 10**)  The KEGG enrichment analysis results of hub genes  Click here for additional data file
Genes (14): GRAMD2B, TBX5, SLC7A14, SLC5A12, FGF5, IGF2BP1, ZCCHC24, ADAMTS1, ANKRA2, GABRA4, EPPIN, CCL7, SLC6A15, TPP1

Column: Table_10.XLS-hsa-miR-17-IPMK; Table_10.XLS-hsa-miR-20a-IPMK
Genes (29): SLC7A14, AFG2A, GOLGA1, HEPACAM, STRIP1, MYT1L, S1PR3, PCDH11Y, OR7D2, GTPBP10, NRBP1, USP34, PAPOLB, TBL1X, TMEM123, KCNK2, TNFRSF10D, GLDN, SGO1, EMP2, AIPL1, SASH1, PTK6, DMTF1, LUZP2, RASD1, ZNF337, MYNN, KRTAP4-7

Column: Table_10.XLS-hsa-miR-19a-GABARAPL1
Genes (13): KANK1, ALPK2, SH3BGRL, RTN4, ISX, TBL1X, WAC, ADD3, ZHX3, NFIA, CHD2, LRRC32, NRBP1

Column: Table_10.XLS-hsa-miR-122-ALDOA
Genes (46): MYO3B, ADM2, KCNA7, GTPBP10, SGO1, LRRC27, ASB11, BRIP1, NYAP2, CLDN16, GPR82, HUNK, CCNB1IP1, LRRC32, RAP1GAP2, EMP2, ZNF394, UBR2, SLC19A3, CMKLR2, MLF2, SLC7A14, AGMO, STAT4, LRAT, UNC13A, F2RL3, OLAH, S1PR3, RDH8, TLR10, SULT2A1, AFG2A, LPIN1, IGF2BP1, ADCY1, SCN11A, WDR17, KCNQ4, NPHS1, STON1, BMERB1, PTK6, KAT2A, ZHX3, PCDH11Y

Column: Table_10.XLS-hsa-miR-133b-BCL2L2
Genes (21): ANKRD52, ZIC1, RIMS2, PAPOLB, NFIA, EEF1A1, GDI1, UBR2, ZNF580, CHD2, ADGRA2, CTDSP2, FAXDC2, MYPN, SLC4A8, S1PR5, LRRC32, ADGRL1, SORBS3, CHCT1, GABARAPL1

Column: Table_10.XLS-hsa-miR-449a-HNF4A
Genes (27): RRAS, TACR1, ADAMTS1, HNRNPUL1, ZCCHC24, CDK4, GPR85, MBD6, RTN4, KCNK2, IGF2BP1, ANKRD52, ZNF449, PAPPA2, GPR55, MYNN, TPP1, RAB6B, TMPRSS6, CLDN19, ENAM, FLOT2, S1PR3, CCL22, CBX2, ADGRA2, ANXA5

Column: Table_10.XLS-hsa-miR-543-ANKRD52
Genes (28): FRMD8, NEGR1, SHANK2, ATL2, SLC38A4, BDNF, ADAMTS1, ANXA5, GRIN2A, S1PR3, EEF1A1, CIDEA, CHD2, ZCCHC24, LRRC7, TPP1, NOCT, PHOX2B, PDHA2, PLPPR1, MRO, EREG, LPIN1, UTY, GLDN, DMTF1, ZFHX3, SLC7A14

Column: Table_10.XLS-hsa-miR-1302-SLC9A3
Genes (13): KAT2A, KRTAP4-6, TREML4, ATP6V0A1, ARPP21, ZNF449, WBP1, HSP90AB1, EMP2, CBX2, ADD3, ZCCHC24, ZIC1

Column: Table_13.XLSX-Sheet1-geneNames
Caption: 12. Through the mirTarBase database, the mRNAs controlled by these 13 miRNAs were predicted (**Supplementary Table 13**)  Intersection of predicted miRNA target gene and gene set 1  Click here for additional data file
Genes (1473): SLC5A10, PRDM12, MYNN, LHFPL1, OR5AK2, KAT2A, OR2W3, CHRNA9, KCNH6, UBQLN3, CADPS, CARD14, LYZL2, NWD2, PADI3, PDX1, MAEL, ASB17, GAGE1, SCN1A, SERPINB10, SLC18A3, CAMK4, GOT1L1, SERPINF1, MS4A15, HOXD12, GPR82, TMEM72, SPATA31E1, ACTN4, KRT33B, RNF17, DMRTB1, UNC13C, PDE3A, DEFB118, PGK2, OR51Q1, OR10R2, FAXDC2, FGF19, RPS4Y2, SLC12A5, GLRA2, MAOA, ATP4B, NUP210L, NEU2, HYI, FEZF2, PLEKHG7, OLFM3, RNF26, CFHR5, GRK1, POLE, FGF8, TDRD1, OR2C3, CSN2, PYGO2, SLC4A8, KRT83, DSG4, WFDC9, EYS, SOX1, LMNTD1, TEX44, DAZL, RASD1, CELF5, ANKS1B, TNFRSF10D, IDO2, PAGE1, HOXB1, CCDC70, TRPV3, STK31, LRRC7, HAO2, BPIFB6, PEX5L, NDST3, KCNJ8, TRIM60, HTR1A, BAD, APOBEC1, FMNL3, DDC, GTPBP10, OR2T8, SORBS3, SELENOM, EFNA3, MMP8, GRXCR1, NR6A1, OR13C4, VHLL, NUTM1, ITIH2, IFNB1, EEF1A1, CHKB, CLEC3B, TSSK2, RAB11FIP3, TNNI3K, TLR10, ELOVL2, BEST3, OR4C3, SLC22A12, FXYD5, FCN2, CT47A11, TNFSF18, USP11, ADAM18, VN1R3, CRYGB, NEGR1, C3orf49, MYH7, OR1D5, NHERF4, CLSTN1, RLN3, CFAP57, KIF2B, ALOX12B, DNAH8, TRDN, FCRL1, BPIFA3, CDH7, FGF11, NLRP10, KCNB2, BANF2, SSTR5, NYAP2, VN1R2, SLC6A1, PPP1R2C, DQX1, TCEAL1, INSL6, MGAT5, TGFA, CNTNAP2, LARP7, CPN2, DEFA1, CRYZL1, RBMY1B, PRAMEF1, DDI1, DSPP, LPIN1, F2RL3, CTRB1, SGCG, GABRG3, TBX22, INSM2, KRT27, MYO3A, PTK6, SLC16A10, SLC19A3, KRT75, COLEC10, ARPP21, POU4F2, ERCC5, DDX4, TRIML2, RAVER2, SEC14L3, PM20D1, AVPR1B, FOXA1, GALNTL5, C6orf58, KCNC1, TPD52L3, XIRP2, H4C16, LIN28B, ZNF804A, POU1F1, DSCAM, APOF, KCNG2, ERICH6B, LMOD3, CCL22, CPNE6, ADGRF4, RAD21L1, LRP2, KCNK2, RPTN, C14orf39, HEPACAM2, PSG1, C7orf33, FERMT1, CLDN19, B3GNT4, BMAL1, PNPLA1, MOBP, PAH, TMPRSS11F, CPLX4, GPR141, BEND4, RIPPLY1, LRIT2, IL1RAPL2, SPZ1, TRPC5, INSRR, OR2V2, NKX6-1, HTR6, AKR1D1, OR10J1, BPI, ZNF394, SSX1, SLC5A4, MRPL41, TBX20, DPP10, KRT2, C1orf226, TRAPPC3L, GPR101, BSG, HS3ST4, SYT7, NRG3, FBLN5, DCST1, PFDN5, ENDOU, SLC22A25, FREM3, BCL2L2, C5orf47, ACD, EREG, KNCN, BARX2, CCDC196, PDYN, KCNJ6, POTEM, RFPL1, MPZ, ZNF92, SACK1C, MEIOB, CALML5, TRIM64, MYH4, OR7D2, FAM13C, DCTN1, IGF2BP1, GJD4, SMYD1, RNASE11, CABP2, UGT2A3, SERINC3, IFNA6, TNFRSF13B, CFHR2, KRTAP12-2, SULT2A1, SNORC, GPX6, BEND2, C6orf15, ADAM29, OR8G1, IKZF3, SMC3, PCDHB1, CNTNAP5, ANKRD1, NOXRED1, SLC4A11, TPP1, RXFP4, KRTAP4-3, LRRTM3, ODF1, EIF3L, MYO1H, MED12L, TMEM209, ADD3, GSC2, CCDC197, OR2S2, ADGRL1, LSM14A, SCML2, EPYC, SLIT1, AGXT, OR2L13, LUZP2, ADGRG4, AIPL1, AWAT1, DMP1, OR1A2, HUNK, FAM170A, PDLIM4, P2RX6, WDR81, GKN1, NLRP11, PRSS53, RPL4, C10orf67, KRTAP4-6, DCHS2, SERPINA7, ABCB4, MYO3B, STRIP1, OLAH, CYLC1, GRAMD2B, EFCAB13, TMEM132D, LUZP4, HTR2B, CDH20, DRD1, ISX, C12orf42, NXPE4, ADAMTS1, STON1, MBD3L1, KCNA3, SMC1B, GABRA4, ADCY1, SPMIP2, SGO1, PDHA2, NLRP6, CAPN11, IL20, FHIP1A, BDNF, NPHS1, CCDC54, SHANK2, AMZ1, MBD6, RBMXL3, KRT38, NEUROD4, FAM163A, POLB, CNTF, LGALS16, PRKG2, SEMG1, ABHD16B, SLC9A3, RANBP3L, OR1Q1, MTNR1A, GLG1, ACVR1B, CMKLR2, TPPP, GRM5, GARIN5B, TAS2R4, NKX2-2, CER1, PKD2L2, PTGDR2, KCNH7, XAGE2, CLRN1, SPIC, DCC, SOX14, STK32A, KRTAP9-8, TMEM123, SGCZ, CNTNAP4, LRRC15, SI, GDI1, TRPA1, OR1A1, MYOM3, BARHL1, MAGEB18, RNF146, OR10T2, SLC17A6, TECR, SERPINB2, F13B, SIX6, TMPRSS15, C8B, FUT9, NPFFR2, CFAP46, HS3ST5, CCNB1IP1, KRTAP3-2, CSRP3, SLC44A5, METTL21C, DTD2, SCML4, ZFP2, LHX4, IRS4, CERS3, REG4, IL2, MCF2L2, CDCP2, OR2W1, PAX3, ADAM7, CYP2C19, ANKRD62, PABPC1, FAT3, CHCT1, HYAL4, CALB1, SPINK6, SLC17A1, SULT1B1, SLC17A4, ZP4, TMEM131L, RAG1, HSFY2, RNF175, ZNF503, TEDDM1, EMILIN1, WNT8B, RPS15A, H1-8, OR51B2, CCER1, SAMD7, LRRTM4, CYLC2, CYP19A1, LRRC72, KLHL32, PRSS58, IL36RN, SMR3B, ATP6V0A1, PRDM9, CYSLTR1, BARX1, SLC10A2, CERS2, CCDC73, KRTAP4-7, PCDHGC4, ADAM2, AGMO, ETV3L, KRT20, SCG3, PKHD1, ANKRD30B, DYDC1, SERPINA11, TRIML1, MAOB, HNF4A, GRPR, TRIM15, TPH1, LHFPL5, TTLL6, CCR8, PSMA8, SH3BGRL, TRIM48, OPALIN, KCNQ2, VASH2, SERPINA9, OR2A25, CYP8B1, HSD17B13, CDH4, LILRA5, MAGEA9, DLGAP2, UBE2I, SFRP5, NES, HRH4, ERICH4, ABCB5, S1PR3, KCNK10, IL17C, LHCGR, AKNAD1, ESF1, TEX36, GEM, GDF6, NLRP4, KRT73, IBSP, PRSS37, IL12B, CLEC4C, MEIOC, OR5P2, ACTN1, SLC5A12, COL2A1, FANCD2OS, BCL2L14, TMC3, CDKL4, RFPL4B, ARL15, WAC, SPANXA1, SLC25A31, MAB21L1, SLC22A9, ZSWIM2, TMEM43, ECT2L, TPTE, GPR6, CST8, PLA2G3, ANXA5, TRIM54, MYH2, ZNF692, NPFF, TAAR9, CLSPN, DISP3, ELAVL3, FNDC8, CCDC172, CR1, FGA, GGNBP2, CALHM3, CCL1, C9orf153, CP, REX1BD, CBLL2, CD81, ANKRD30A, TAAR6, FOXO4, RFX4, SOHLH1, PRDM14, SYCP1, HCFC1R1, NPY2R, ZHX3, CDH17, C1QL3, KANK1, COMT, ZIC3, USP34, MYPN, GNPTG, RND1, CRB1, RP1, OR2T5, FN3KRP, PAPOLB, LDHAL6B, SLC4A10, IL3, TSPAN19, SERINC4, ALX4, OLR1, CPQ, OR7A10, SOD3, KRTAP9-2, SASH1, PNLIP, ARHGEF38, CSMD3, ATL2, CD200R1, CABS1, PNLDC1, REC114, DENND2B, NSA2, WNT9A, GABRD, ACTL9, SLC35G3, MBD3L2, OTOL1, APBB3, PLS3, FGF16, KIRREL3, MYT1L, RTN4, MS4A12, ROPN1B, PHF12, KRTAP9-4, DMRT1, EFCAB3, PTH, ATP4A, CAMKV, MAS1, PMP2, APCDD1, FRMPD1, USPL1, TAAR1, LPO, CLDN16, OR5AP2, EPHA3, GABRA6, PCDHGB7, FAM9C, TAS2R3, APLF, ACMSD, TNP2, EMP2, HEPACAM, ZIC1, PDE6H, DNAH7, TEX19, ADAM30, GYPA, TEX35, ASB11, SLC6A11, CSMD2, SLCO6A1, IFNL3, PSG6, SCN9A, MYH8, DEFB126, HTR2C, TMEM108, EN1, DNAH17, MSRB1, TERB2, GBX1, KRT77, IFNW1, SYT10, LHX5, ADIG, C10orf90, CRYGC, RNASE8, SNRNP70, PGGHG, PCDHAC1, MAGEB10, TCIRG1, PRB1, WDR17, SHCBP1L, HAS1, CDY2A, RNF32, OR4K1, CALHM4, EPHX1, GLRA1, PPL, HORMAD2, WNT8A, WFDC11, CRP, EPHB1, OTOGL, HCN1, PPDPFL, CLCA2, MBOAT4, COL20A1, EPGN, ABHD12B, ZC3H11D, DAZ2, RRAS, GABRG1, CHD2, CLK3, GYPB, MATN2, IL31, OR51B4, SAGE1, KDM5C, SYT16, AMELX, ISL2, WDR72, ZNF358, DDX25, NR2F2, PTOV1, ANKRA2, EIF2B1, ALDH7A1, OR11G2, IL5RA, IRF2BP1, TRPV5, USP9Y, DEFB105B, STPG2, PNLIPRP1, HNF4G, TEX26, AMT, SLC9C1, RALYL, TEX28, CBY3, HTN1, SLCO1B1, GLP1R, PPP4R3C, GRIN2A, CTXN2, GKN2, ADIRF, BMERB1, LACRT, NOX3, MRGPRX3, DUSP21, TAS2R41, DLX1, CLRN3, ULBP3, PPP1R16B, OR1F1, ZFHX3, CHMP2B, SPRY2, BTBD2, KCNK18, FATE1, DEFB119, CLK1, KIAA0319, TDRD6, NDUFS7, ENAM, ASZ1, WBP1, UTY, DDX53, PILRB, CATSPER4, TFAP2D, VN1R4, KRTAP17-1, PRM2, SHOC1, MAGEA11, ELAVL4, ANKS4B, PPP4R4, KLHL33, SSX7, SLC18A1, KCNH5, C16orf89, SPANXN3, ACOXL, SIGLECL1, MROH2A, LARGE1, FGF23, KEL, RPL18A, PCDHGB3, CXorf51A, SVOP, TAS2R8, SPHKAP, FRMD8, VWA5B1, OR4D5, EPPIN, KLHL1, POLN, ACTA2, EPHA6, LGALS13, TGM5, PIWIL1, ZFY, DIO1, PRAMEF2, KCNA7, RBP1, NEK11, CDC20B, INSL4, NOCT, CRISP1, B4GALNT2, NKX2-1, FSHB, ZBTB16, NMBR, LRRC3C, TFAP2A, INO80E, TAS2R16, MUC12, NFIA, LRRC27, GTSF1, PI4KA, NYAP1, UNC93A, SCN11A, CACNG2, PEX6, UCP1, OR56B1, REDIC1, ST8SIA4, DMRTC2, EPHA8, IL24, TPH2, GRM1, KCNG4, BPIFB4, XAGE1A, UPK2, C1orf105, APOL5, SYT4, NETO1, AQP4, ATP6V0C, FLG, TMC2, BPY2B, FBXO40, SLC36A2, CPA2, GUCY2D, PPT2, IGFL2, POU4F3, PDILT, RETNLB, SLCO1A2, MAP10, MYF5, PCYT1B, VRTN, MMP13, CCR3, HJV, KCNQ4, ZNF90, LHX2, RTL3, XYLB, NEUROG2, ADM2, PPP3R2, GPR174, OR13D1, CETN1, CA6, PRAMEF8, ACSL6, RAP1GAP2, MRO, CYP4F22, TTPA, SLC35F4, BPIFC, GPX4, SLC22A24, OTP, OIT3, ADCY8, GRIN2B, SERPINB11, ADCY10, PLCZ1, FGF21, GPRC5D, MAGEB4, GABRQ, TGM4, TACR3, NKAIN2, TCEAL3, VPS72, PLSCR2, SPTAN1, TREML4, ZCCHC13, PARP12, TAGLN, NXPH2, GSX2, ANKRD7, RDH8, SPATA31F1, LECT2, PXDNL, NR2F1, TMEM270, GINS1, SPX, TBL1X, MCHR2, CST9L, SULT1A4, CNGB1, OR5T2, ZNF560, OPN5, HOXC11, SRSF11, RBMY1E, CCDC34, TMEM158, LHX3, MAGEA4, GARIN2, CRYAA, RHOG, NDUFA11, HTN3, SPANXB1, TENT5D, SLCO1C1, NEU3, LRRC32, CD101, FER1L5, FABP2, CCR9, CNBD2, HTR5A, SLC12A1, PSKH2, CIROZ, UNC5D, PKD1L3, WNT7B, MC4R, ZNF280D, DEUP1, NRG4, DNAJC6, SLC10A1, CNOT12, ZCCHC24, TSGA10IP, AXDND1, B3GALT5, TBX5, GABRA1, CAGE1, GALR1, PRR18, TRIM43, IFNG, GABARAP, SYT12, MAGEA1, ELAVL2, RACK1, SPACA4, H2AP, CYP11B2, KRT26, SPACA7, C16orf46, DEFB106B, ADGRA2, SLC7A14, GJA8, ANKRD49, CIDEA, MS4A6E, GJA10, LYG2, TSPYL6, SERPINB12, CCR4, CLDN2, CNBD1, AP1M1, LCE1B, LRRN4, APOBEC3C, NCAM2, HOXC13, HSP90AB1, MMD2, TYR, ZPLD1, FSTL5, OTOR, RTP3, NRAP, B3GALT2, AGXT2, CCL7, FKBP6, GAD2, BAG6, CD80, MYH1, ASB4, KRT72, SERPINB13, KCNJ10, LYZL6, ALPK2, DEFB127, KLK15, LIPF, CNGB3, MYL1, CCDC92, ATP6V0D2, UBE2U, PDCL2, BTG4, KLF16, GPR85, SPATA12, GABARAPL1, BBS4, OOSP2, DMRT2, FABP7, NBPF3, OLFML3, FLACC1, MKRN1, LRAT, SAA2, MT-CO2, DAOA, OR52A1, C11orf86, DDRGK1, GJA9, SEPTIN4, PON1, KRTAP4-9, ALDOA, AFG2A, RSPO2, CBX2, ZNF444, FHIP1B, SHISA2, SCUBE3, FSIP2, PASD1, KCNJ9, USP26, KCNV1, DPPA5, GNRHR, SP8, EDDM3B, CTCFL, SYT9, IQCF1, TMPRSS12, CT83, STRA6, TEX14, GARIN6, ADAMTS20, MAGEB6, HERC5, NXPE1, DEFA4, ARL14, ZNF337, SUCNR1, TPM2, DCHS1, ACTL8, FRG2, CDHR4, NT5C1B, GDPD2, EXT2, CDK5RAP3, GJD2, TNP1, ZNF580, RPL29, TMPRSS11A, GLDN, HSD3B1, SLITRK2, RBM5, PAPPA2, SPTA1, ALOX12, DMPK, UNC13A, S100A7A, MROH9, LCAT, CSTF2, CALCA, DPPA4, SMTN, CLDN6, PIWIL3, DEFB125, HNMT, MIP, ADD2, VWA3B, MAGEA8, ZNF804B, PCDH11Y, GPRC6A, AFM, DEFA6, FABP12, NDUFV1, MTCH1, RNF133, NCAN, GCM2, MRGPRX1, DPPA2, DYNLT5, C11orf68, SLC17A8, GARIN3, GDF3, ZAR1, HEATR9, IL1A, GOLGA1, CHRM2, AGBL4, NDUFB7, LCE2B, SLC7A13, DBX2, ADRA1A, GRK7, SRCIN1, CZIB, MEPE, PDZD9, SLC17A2, NRBP1, DYNAP, MT-ND4, MYADML2, TACR1, IQCF5, ZNF844, FNDC9, SPMIP3, CIMIP4, CARD18, OR2J2, GPR55, MAS1L, OR2A14, AOC2, PCDH15, SYNPR, PWWP3B, CNKSR2, SPANXD, TSHR, TRPC7, FAM221B, ADAMTS3, CRTC2, PPIL6, CT45A1, C20orf173, SPATA31H1, ANKRD31, CTDSP2, OR8K3, ANXA10, PGLYRP4, BPIFA1, OR5P3, SMIM43, LAMB4, RPL28, ILK, RGS5, SERPINA2, SV2C, PIK3AP1, GRIK4, GFAP, ZNF229, PNMA2, APOC3, LEP, TIMP1, STAT4, IFNA10, GPR78, DMTF1, DSC3, ACSM2A, BTNL3, MTNR1B, FCRL4, LRTM2, ATXN3L, FAM9A, NDST4, FGF5, PRAMEF10, SSX2, KCNA1, TLX1, SP7, PLA2G2F, GCSAML, ANKRD52, SLC25A6, C19orf67, CCKAR, CASZ1, LOXHD1, GUCA1C, ZPBP2, SLC5A7, REG3G, TMEM202, PIEZO2, MAPK8IP3, KCNJ4, GCG, CCKBR, OR12D2, CAPN3, SOX13, PLPPR1, NRSN1, ZIM3, TSPY3, MLF2, ZP1, GABRA5, SLC2A2, CYP1A1, IPMK, WDR87, TMEM225, TMEM229B, SLC6A15, BRIP1, AGK, VSTM2A, FSCB, NLGN2, SOFU1, SRY, ACSBG1, PHOX2B, GRAMD1B, DPYSL5, CD5L, NCR2, C10orf53, HNRNPUL1, CPA6, MS4A3, ELSPBP1, TFDP3, SYTL4, TEX12, KCTD4, RAF1, FAM47B, ABCC12, WBP2NL, HHLA2, TRPM1, CLEC5A, ZNF449, EQTN, SPECC1L, ADGRG7, TMPRSS6, GSDMC, CD300LD, FLOT2, FBP2, CFAP47, CPNE9, RPH3A, NPSA, KCNJ3, PRKAG3, OR1L4, NLRP13, LCE1E, THBS3, CNTNAP3, HCRTR2, SPP2, C2orf78, ATP1B4, ZFP42, PLA2G12B, RIMS2, CSPG5, DNAJB7, FAM135B, CIP2A, GJB5, RBMXL2, STARD6, KCNA6, KIF19, KRT12, RAB6B, FGF22, FNDC7, ATP13A5, ELF5, KRT6B, CDK4, DCT, H2BC11, MOGAT2, C9orf57, SLN, CCDC27, MYH6, ANKRD34B, CBY2, KRT78, GAPDHS, SERPINB5, PTPN20, TBX4, CHMP1A, SPDYA, TECRL, TAS2R40, PAQR9, RIMS1, ATP6V1G3, CRH, S100G, ABCF1, TMEM169, S1PR5, CLCNKB, OR8D2, CLEC2L, S100A5, GCSAM, NSUN5, TRIM31, VSTM2B, PALM, DEFB129, IZUMO1, DVL2, CRYAB, RAC1, MMP27, SLC38A4, GABRG2, FDXACB1, FAM24A, SLC6A4, TAS2R7, BPIFB3, TTC21A, OPRM1, DLX2, SLC22A8, TRIM28, ANKRD60, UBR2, RFX6, PSG3, ADRA2B, MT-CO3, BRINP2, OR1G1, ANGPTL3, KNG1, TMEM156, TAT, WFDC12, PADI1, SCAF1, COL25A1, WFDC13, PSG8, NHLH1, TJAP1, OR3A3, SPATA46, SLC45A2
